Paper: PMC11794132 (part 2 of 2)
Gene lists read by software from the paper's tables and supplementary files (Rummagene). Names were converted to human gene symbols, whatever the organism studied; row order is not kept.

Column: 41375_2024_2473_MOESM8_ESM.pdf-8-HNRNPA0; 41375_2024_2473_MOESM8_ESM.pdf-8-HNRNPA0_1
Genes (47): ATP5MC2, ATP5MK, CCDC167, CCDC88A, CDCA7L, CIAO2B, EEF1E1, EIF2S1, ETHE1, EWSR1, EXOSC9, FARSA, FEN1, GPATCH4, HADH, HEBP2, HLTF, IFT25, ILF2, MAPKAPK3, METTL5, MPP1, MRPS26, MTHFD1, MZT1, NAP1L1, NDST3, NDUFB2, NDUFV2, NOP58, PHIP, POLR2L, PREB, PSMA5, PSME3, PTGES3, RPL4, RPS20, SOD2, SSNA1, ST13, TCHP, TTC3, UHRF1, UQCRC1, UROS, YTHDF2

Column: 41375_2024_2473_MOESM8_ESM.pdf-9-TMEM230; 41375_2024_2473_MOESM8_ESM.pdf-9-TMEM230_1
Genes (48): ABCE1, ACTL6A, AK2, ANP32E, BCL2, BID, CENPK, CENPM, CTPS1, CUX1, CYB5R3, CYC1, DUS1L, FLYWCH2, GNPDA1, IFI27L2, LAPTM4B, MAT2A, METTL26, MICOS13, MRPL57, NDUFA8, NUCLEOLIN, PHGDH, POLE3, POLR2G, PTPN11, RAB7A, RAB8A, RPL39L, SARNP, SF3B5, SF3B6, SMC2, SNW1, SPINT2, SPTSSA, SQLE, SRSF1, STOML2, TKT, TMEM205, TMEM39B, TUBA1C, TUBGCP2, TXN2, UBE2V2, YBX1

Column: 41375_2024_2473_MOESM8_ESM.pdf-10-ANAPC15; 41375_2024_2473_MOESM8_ESM.pdf-10-ANAPC15_1
Genes (47): ACTR10, ATP5PB, BCL2L1, BTF3, C1QBP, CANX, CDCA4, DCPS, DDT, DNAJC8, ERCC1, GLRX5, GPX4, H2AZ2, H4C3, IFRD2, KIF5B, KXD1, MCTS1, MYDGF, MYH10, MZT2B, NDUFAB1, NDUFB3, NDUFC2, NDUFV1, PAM16, PARK7, PSMD11, RAB18, RPL18A, RPL23, RPL23A, RRM1, RUNX1, SF3A3, SNX3, TMEM109, TMEM147, TMEM18, TRIM28, TSPAN3, UFD1, USP5, VAT1, XRCC6, ZNF22

Column: 41375_2024_2473_MOESM8_ESM.pdf-11-ISOC2; 41375_2024_2473_MOESM8_ESM.pdf-11-ISOC2_1
Genes (46): ADA, ALYREF, APEX1, BEX1, CBX5, CCND3, CHORDC1, CKS1B, CLSPN, CLTA, CNBP, CSRP1, DNAJB11, EIF2S2, EIF4A1, EIF4A3, EXOSC5, GADD45GIP1, HMGA1, LAGE3, LRRC47, MIER1, MKI67, MORF4L2, MRFAP1, MZB1, NDUFA2, NTMT1, OAZ1, PCNA, PDCD10, PPIF, PPP6R1, RPL41, RPS14, RSRC1, SAC3D1, SELENOF, SLTM, SMC1A, SNRPE, SRP9, TBCB, TMEM160, TMX2, UBE2G1

Column: 41375_2024_2473_MOESM8_ESM.pdf-12-PYURF; 41375_2024_2473_MOESM8_ESM.pdf-12-PYURF_1
Genes (47): ANKIB1, ATF6, CDCA7, CENPF, CENPU, CHCHD2, CHI3L2, DBI, EEF1A1, EIF3A, ERGIC3, GGA1, GGCT, GTF2F2, KIFC3, LSM2, MAP2K3, MRPL37, MSL2, MYC, NDUFA6, NDUFB11, PGAM1, PGK1, PRDX3, PRPF31, PSMB7, PSMD7, RBM6, RPL18, RPL37A, RPL6, RPS15, RPS9, RSL1D1, SAMM50, SEC61B, SH2D2A, SMIM24, SNF8, SNX2, SSB, THRAP3, TRMT112, UBE2D2, UBE2R2, UGT3A2

Column: 41375_2024_2473_MOESM8_ESM.pdf-13-SEC61A1; 41375_2024_2473_MOESM8_ESM.pdf-13-SEC61A1_1
Genes (48): ANAPC5, ANP32B, AP2M1, ATAD2, CCDC124, CCT7, CHST12, CKLF, COA8, COPB2, COX7C, CTSB, DCAF7, DNAJC9, EEF1G, EIF3D, FDFT1, GABARAP, GSPT1, HOPX, ILKAP, ITGA4, LAMTOR5, LIMS2, LSM7, MAP1A, MFHAS1, MYL12B, NDUFA7, NDUFAF8, NDUFB7, PABPN1, PLIN2, PPIL3, PSMA7, RAB4A, RPL12, RPL36, RPS4X, SERPINB1, SLC39A3, SRSF2, SYPL1, TALDO1, UBA52, WNK1, XRN2, ZNF32

Column: 41375_2024_2473_MOESM8_ESM.pdf-14-RPL38; 41375_2024_2473_MOESM8_ESM.pdf-14-RPL38_1
Genes (48): ADAM10, AIF1, ATP5F1D, ATP5MF, CALM2, CDKN2A, COX6C, COX7B, CWC25, GNAS, GPI, H2AX, H3-3A, HNRNPF, HSP90AA1, HSPA8, LGALS9, MARCKSL1, MSI2, MTDH, NDUFA13, NICOL1, NOP10, NUSAP1, P4HB, PCNX4, PPP3R1, RBM8A, RHOA, RING1, RPL26, RPLP2, RPS19BP1, RPS26, SAFB, SELENOH, SEPTIN6, SPINK2, SPON2, SSR4, SUB1, TIA1, TOP2A, TUBB2A, TUFM, UXT, VAMP5, WDR43

Column: 41375_2024_2473_MOESM9_ESM.pdf-0-CD44; 41375_2024_2473_MOESM9_ESM.pdf-0-CD44_1
Genes (48): AHR, BTG1, CD38, CD69, CD7, CLEC12A, DUSP1, EEF1A1, ENG, FOS, FTL, H3-3B, HSH2D, IL7R, JUN, JUND, KHDRBS3, KLF2, KLF6, LDB1, MGLL, MYLIP, NFKB1, NFKBIA, NR3C1, PDE3B, PDZD8, PIK3IP1, PNRC1, RGS1, RNF169, RPL11, RPL34, RPL35A, RPL9, RPS23, RPS28, RPS3A, SMAP2, SMURF1, SSR2, TENT5A, TIMP1, TP53INP1, TPT1, TSC22D3, TXNIP, ZFP36L2

Column: 41375_2024_2473_MOESM9_ESM.pdf-1-CRADD; 41375_2024_2473_MOESM9_ESM.pdf-1-CRADD_1
Genes (46): ACTB, ALYREF, ANKRD28, ATP5F1B, BAZ2B, C1QBP, CDT1, CFL1, CHCHD2, CHI3L2, CKS2, COX6A1, COX6B1, COX6C, COX7B, COX8A, DAGLB, DEK, DUT, ETV6, EZR, FABP5, FXYD2, GAPDH, GLS, GSTP1, H2AZ1, H3-3A, H4C3, HMGB2, IDH2, JPT1, JUNB, MACROH2A1, NDUFB10, NDUFB6, PCNA, RANBP1, RPL39, RPS26, SIVA1, STMN1, TUBA1B, TUBB, TXN, TYMS

Column: 41375_2024_2473_MOESM9_ESM.pdf-2-RAN; 41375_2024_2473_MOESM9_ESM.pdf-2-RAN_1
Genes (53): AKR1B1, ARHGDIB, ATP5MF, BANF1, BEX3, CALR, CDK2AP2, CKS1B, DNAJC9, DNMT1, EIF4A1, ERH, EWSR1, GTF3C5, GYPC, HMGB1, HMGN2, HSP90AA1, LDHA, LEF1, LSM4, MCM7, MRPL51, MYL6, NAP1L1, NASP, NDUFB7, NME1, NME2, NPM1, OAZ1, PCLAF, PFN1, POMP, PPIA, PSMA6, PSMA7, PSMB7, PSME1, PTMA, RALY, RBM3, SDHC, SIX6, SNRPC, SNRPE, SNRPF, SNRPG, SUZ12, TECR, TMSB4X, TXNL4A, YBX1

Column: 41375_2024_2473_MOESM9_ESM.pdf-3-NDUFA6; 41375_2024_2473_MOESM9_ESM.pdf-3-NDUFA6_1
Genes (52): ACSF3, ACTG1, AZIN1, CALM3, CCDC124, CCT2, CYCS, DNAJA1, DYNC2I2, FDPS, GNA15, H2AX, H3C4, HNRNPAB, HNRNPC, HPS4, ILF2, INSIG1, KIF22, LARS1, LIME1, LMNB1, MAD2L2, MARCKSL1, MEA1, MFHAS1, MICOS10, MIF, MLLT11, MT-ND5, MYL12B, NDUFB11, NUSAP1, POLR2L, PPP1CA, RAB11B, RBX1, RPS17, SELENOH, SF3B2, SNRPD2, SRI, STAT5A, SUB1, TMBIM6, TMPO, TOMM6, TUBB4B, UHRF1, UQCR11, VAMP5, YIF1B

Column: 41375_2024_2473_MOESM9_ESM.pdf-4-PSMA4; 41375_2024_2473_MOESM9_ESM.pdf-4-PSMA4_1
Genes (52): AKR1A1, ALDH1A2, ATP5IF1, ATP5MC1, ATP5PO, BLOC1S1, C11orf58, CACYBP, CCS, CCT7, CCT8, CENPF, CENPU, CLSPN, DHFR, DTYMK, FEN1, GINS2, HEBP2, HSBP1, IL2RG, INO80E, MAL, MCM5, MT-ND6, MZT2B, NDUFB2, NDUFS6, NELFE, PCBP1, PRDX1, PRDX6, PRKDC, PSMD14, PTGES3, PTPN6, PXMP2, RAB1B, ROCK1, RPA3, SLC25A3, SMC4, SNRPB, SRSF3, SRSF9, STAM, TMSB15A, TPGS2, TRA2B, UBE2E3, UBE2I, WDR1

Column: 41375_2024_2473_MOESM9_ESM.pdf-5-PAICS; 41375_2024_2473_MOESM9_ESM.pdf-5-PAICS_1
Genes (53): AATF, ADRM1, BEX4, BSG, CD3D, CDK2AP1, CENPM, CLTA, COPS9, CORO1A, DDX39A, DNAJB6, DYNLL1, ELP5, EPHB6, EZH2, FADS2, GMNN, HADH, HDAC2, HNRNPD, HNRNPF, HPGD, ITM2A, KRT1, LDHB, MCM3, MYBL2, MZT1, NDUFS7, NSD2, PAFAH1B3, PHGDH, PHPT1, PNRC2, POLR2G, PRDX2, PSMA3, PSMB6, RALBP1, RNPS1, S100A10, SELENOW, SEPTIN1, SLC25A5, SRP72, TERF2IP, TMEM160, UBE2L6, USP1, VRK1, YEATS4, ZWINT

Column: 41375_2024_2473_MOESM9_ESM.pdf-6-SMARCB1; 41375_2024_2473_MOESM9_ESM.pdf-6-SMARCB1_1
Genes (52): ARPC1B, CALM2, CYB5R3, DCTN2, EIF4A3, EIF5B, EMC6, FADS1, FKBP3, H1-5, H3C2, HMGB3, HSPE1, KRT10, LSM7, MAD2L1, MAGED1, MRPL12, MX1, NDUFAB1, NDUFB3, NEDD8, NRDC, NUBP2, NUTF2, PCNP, PGAM1, PKM, POLR2E, PPA1, PRMT1, PSMB10, PSMB9, RPL37A, RPL7, RRM2, RSL24D1, SKA2, SRP9, SSRP1, STRAP, TIMM13, TMEM179B, TOP2A, TPR, TRAPPC5, TRIM28, UBL5, USP39, XRCC6, YWHAB, ZNHIT1

Column: 41375_2024_2473_MOESM9_ESM.pdf-7-FDFT1; 41375_2024_2473_MOESM9_ESM.pdf-7-FDFT1_1
Genes (53): AKR1C3, ANP32B, ARL6IP4, ATP6V1D, BAG1, BEX2, BRCA1, BTG3, CCDC167, CCDC88A, CD320, CDCA7, CTBP1, DGUOK, DNAJC8, DPY30, EXOSC8, FKBP1A, HERPUD1, HIGD2A, HPRT1, LCK, MAZ, MKI67, NDUFA11, NDUFA8, NDUFAF3, NGDN, NOP58, NUCKS1, PDCD7, PDIA6, PFKP, PKMYT1, PPM1G, PRMT7, RAB10, RBMX, RPL35, RPS27L, SLC3A2, SLIRP, SMC2, SPINK2, SRSF10, SUMO3, SYCP2, TAF15, TBCB, TCEAL9, TMEM208, UBR7, VCP

Column: 41375_2024_2473_MOESM9_ESM.pdf-8-HIRIP3; 41375_2024_2473_MOESM9_ESM.pdf-8-HIRIP3_1
Genes (52): ACO2, AHCY, ARL4C, ARLN, BRD7, CBX1, CCT3, CD34, CDC45, CDKN2D, CENPN, CENPW, CMC2, DDAH2, DDB1, EIF6, ENY2, GABARAP, GOLGA7, GUK1, HINT2, HTATSF1, IAH1, IFT25, IGFBP2, LSM5, MCM2, MCM4, MRPS21, MYO7B, NAA38, NET1, NR4A1, PDCD6, PEBP1, PHB2, PPDPF, PRP4K, RAD23A, SPCS2, SPON2, SUPT16H, THOC3, TIMM17B, TMCO1, TMX1, TSN, TSPO, UQCRQ, XRCC5, YWHAE, ZNRF1

Column: 41375_2024_2473_MOESM9_ESM.pdf-9-SMU1; 41375_2024_2473_MOESM9_ESM.pdf-9-SMU1_1
Genes (52): ACAT2, AHSA1, ANAPC11, ARPC2, ATAD5, BBLN, BIRC5, CCT4, CD5, CDK4, CENPV, CHURC1, CLIP3, COPS3, CPSF6, CSNK1G2, DHX15, ELOC, EPN1, FAM177A1, G3BP2, HCFC1, HM13, HMGN1, HNRNPDL, LRRC59, LSM6, MCM6, MRPS16, MT-ATP6, MTDH, NDUFS8, NFYC, PDXP, PKN2, PSMC3, PSMC4, RPS20, RTN4, SAC3D1, SH2D1A, SINHCAF, SLBP, SMS, SRSF2, SRSF7, TAGLN2, TMEM106C, TMEM147, UBE2C, VAT1, WDR83OS

Column: 41375_2024_2473_MOESM9_ESM.pdf-10-NFIC; 41375_2024_2473_MOESM9_ESM.pdf-10-NFIC_1
Genes (51): ANAPC15, ARHGDIA, ATAD2, AURKAIP1, BID, BUD31, CKAP2, DDX24, DENND2D, ENOSF1, ESD, FAM111A, GLO1, H1-2, HAUS1, HNRNPU, HSPA9, IGFBP5, IK, LAGE3, LAT, LGALS9, MLF2, MRPL16, MSRB2, MYL6B, NAA20, NINJ2, NOL7, NUDT21, NUP93, PA2G4, PALM2AKAP2, PMS2, PPIB, PSMA2, PSMB3, PSMD1, RNASEH2A, RPL18A, SIGIRR, SLC43A3, SRRM1, TCF3, TK1, TMEM109, TPX2, UBE2D2, UQCRC1, WASF2, ZCRB1

Column: 41375_2024_2473_MOESM9_ESM.pdf-11-SSNA1; 41375_2024_2473_MOESM9_ESM.pdf-11-SSNA1_1
Genes (52): ACAA2, ACD, ADH5, ARFGAP3, ATP5F1C, BAZ1B, BCL11A, BRD2, CAPZB, CCDC34, CENPH, COMMD7, COTL1, COX5A, COX7C, CYSTM1, EDF1, EIF4EBP1, G3BP1, GNB1, GTF2A2, HELLS, HSPA4, HSPBP1, IP6K2, KPNA2, MAF1, MAP4K4, MT2A, MTHFD2L, NSMCE1, ORMDL1, PGK1, PHC2, POLR2D, POLR2K, PPIH, PPP1R35, PRKAB1, PRKAR1B, RHOA, RPSA, RTL6, SIT1, SMARCA4, SMIM26, SNX1, TTF2, TXNDC17, UBE2S, VIM, VIPR2

Column: 41375_2024_2473_MOESM9_ESM.pdf-12-ADK; 41375_2024_2473_MOESM9_ESM.pdf-12-ADK_1
Genes (53): AGPAT2, ARL2, BRMS1, BRWD1, C1orf122, CCND3, COPE, CRIP1, CUL3, CYC1, FUS, GABARAPL2, GNAI2, GPX4, H2AZ2, HARS1, HAX1, HDAC1, HNRNPUL2, HP1BP3, KTN1, MCUR1, MRPL2, MRPS15, MTHFD2, MZT2A, NDUFA12, NUCB2, OST4, PFDN2, PGD, PLPP5, PSMB2, PSMD4, QTGAL, RBCK1, RFC1, SAP18, SDCBP, SELENOF, SERBP1, SRM, SYNC, TAF9, TBCA, TMEM126A, TMEM141, TTC32, UBA1, UBALD2, VDAC1, WNK1, ZNF423

Column: 41375_2024_2473_MOESM9_ESM.pdf-13-RSF1; 41375_2024_2473_MOESM9_ESM.pdf-13-RSF1_1
Genes (53): ABHD17A, ANP32E, ATP5MC3, BCL7B, CD3G, CD82, CUL4A, DDX18, DMTF1, DYNLL2, EIF2AK2, FIS1, GNAS, GNG5, H1-3, HACD1, HMG20B, HMGA1, HSD17B12, HSP90AB1, ILF3, LIMD2, LSM2, MIEN1, NDUFA13, NDUFS5, PIN1, POLR1H, POLR2I, RAP1B, RBM38, RFC4, RHBDD2, RNASEH2B, RNF168, RPL21, RPL31, RPS16, SF3B6, SNRPN, STT3B, SUMO2, SVIP, TCERG1, TMEM167A, TOPORS, TPM3, TRMT112, UBE2L3, URM1, WDR82, YARS1, YWHAQ

Column: 41375_2024_2473_MOESM9_ESM.pdf-14-SNRPD1; 41375_2024_2473_MOESM9_ESM.pdf-14-SNRPD1_1
Genes (14): CLIC1, COX5B, HNRNPA3, HNRNPK, ISY1, LAPTM5, METTL26, NCOR2, PSMC5, RFXANK, SURF1, UCP2, UFM1, UQCRH

Column: 41375_2024_2473_MOESM10_ESM.pdf-0-gene
Genes (34): ARL4C, B2M, BTG1, CD69, CD7, EIF1, EMP3, FCGRT, FOS, FTH1, FTL, GLS, H3-3B, HLA-A, HLA-B, HLA-E, HSH2D, JUNB, JUND, KHDRBS3, KLF2, KLF6, LIMD2, LTB, NFKB1, NR3C1, PNRC1, SF1, SH3BP5, SMAP2, ST3GAL1, TPT1, TSC22D3, TXNIP

Column: 41375_2024_2473_MOESM12_ESM.pdf-0-RPL30; 41375_2024_2473_MOESM12_ESM.pdf-0-RPL30_1
Genes (50): CXCR4, EEF1A1, EEF1B2, KLF2, LTB, NPM1, PTMA, RPL10, RPL10A, RPL11, RPL12, RPL13, RPL14, RPL17, RPL18, RPL18A, RPL19, RPL21, RPL23A, RPL3, RPL32, RPL34, RPL35, RPL36, RPL37, RPL39, RPL41, RPL5, RPS12, RPS14, RPS15, RPS15A, RPS18, RPS19, RPS21, RPS23, RPS25, RPS26, RPS27, RPS27A, RPS28, RPS3, RPS3A, RPS4X, RPS5, RPS6, RPS7, RPS8, RPSA, SARAF

Column: 41375_2024_2473_MOESM12_ESM.pdf-1-RPLP1; 41375_2024_2473_MOESM12_ESM.pdf-1-RPLP1_1
Genes (52): CD69, CD7, CEBPZ, CIRBP, CTSW, DNAJB1, EEF1D, EEF1G, FAU, FLT3LG, G3BP2, HINT1, HSP90AA1, HSP90AB1, IFITM1, IL32, ISCU, JUND, LDHB, LEPROTL1, LIMD2, MT-CYB, NACA, NOP53, PIK3IP1, RBM38, RPL13A, RPL22, RPL24, RPL26, RPL27, RPL28, RPL29, RPL31, RPL35A, RPL36A, RPL4, RPL7, RPL7A, RPL8, RPL9, RPLP0, RPLP2, RPS16, RPS2, RPS29, SMAP2, SPOCK2, TOMM7, TPT1, TSC22D3, ZFP36L2

Column: 41375_2024_2473_MOESM12_ESM.pdf-2-RPL27A; 41375_2024_2473_MOESM12_ESM.pdf-2-RPL27A_1
Genes (49): AP3M2, ARID4B, ARL6IP5, CALM2, CAMK4, CCDC85B, CD3E, CD8A, CIB1, CRTC3, CST7, DCXR, DUSP1, GCC2, GNAS, GPBP1, GZMM, H4C3, HMGB1, HNRNPA1, HSPA8, IL21R, IL7R, IMP3, ITM2C, KLRB1, LSR, MAL, MT-ATP8, NOL7, NPDC1, OCIAD2, PCM1, PDCD4, PDE3B, PIM2, RHOH, RNF125, RNPS1, RPL38, RPS20, SBDS, SELENOK, SET, SNRPA1, SRRM1, TLE5, TXNIP, ZFP36

Column: 41375_2024_2473_MOESM12_ESM.pdf-3-EZR; 41375_2024_2473_MOESM12_ESM.pdf-3-EZR_1
Genes (51): ACIN1, BCCIP, BCL2A1, CCL3, CCL3L1, CD247, CD44, CD6, CDKN1B, CLTB, COXFA4L3, CSNK1D, CST3, CTSL, CXCL2, CXCL8, CYFIP2, DDX17, DDX24, DDX46, DDX6, DUSP11, FCN1, FTH1, GOLPH3, H1-2, HNRNPA0, IER3, IL1B, IL1RN, MAFB, MORF4L1, PEBP1, PLAUR, PLSCR3, RACK1, RNF126, RNMT, RPS13, SERPINB2, SLBP, SOCS1, SOD1, SPHK1, STK17A, STK17B, TERF2IP, THBS1, TMC6, UBALD2, VIM

Column: 41375_2024_2473_MOESM12_ESM.pdf-4-LYZ; 41375_2024_2473_MOESM12_ESM.pdf-4-LYZ_1
Genes (52): AIF1, ANXA5, AQP9, ATP6V1F, BASP1, CCL4, CCL4L2, CD63, CD68, CD83, CLEC7A, CSTA, CSTB, CTSS, DNAAF1, DRAM1, EHD1, FCER1G, FLT1, FTL, G0S2, HLA-DRA, HLA-DRB1, ICAM1, IFI30, IFNGR2, ITGAX, ITGB8, LGALS1, LGALS3, MAP3K8, MSC, NFKBIA, NRP2, PHLDA1, PPP1R15A, PTGS2, RNF144B, S100A10, S100A11, S100A12, S100A4, S100A6, S100A8, S100A9, SERPINA1, SOD2, TIMP1, TXN, TYROBP, UBE2D1, ZEB2

Column: 41375_2024_2473_MOESM12_ESM.pdf-5-CPVL; 41375_2024_2473_MOESM12_ESM.pdf-5-CPVL_1
Genes (51): APLP2, APOBEC3A, ATP2B1, BID, CD74, CEBPD, CFD, CFP, CTSD, CXCL16, CYBA, DENND5A, DUSP6, EREG, ETS2, F3, GABARAP, GAPDH, GRINA, GRN, HLA-DQB1, IL1R1, IL6, INHBA, INSIG1, JARID2, MGLL, NAMPT, NCF2, NFKBIZ, NINJ1, NLRP3, NPC2, OAZ1, OGFRL1, PALM2AKAP2, PDE4DIP, PID1, PKM, PLEK, PSAP, RGCC, RIN3, SAT1, SH3BGRL3, SMOX, SMS, SPI1, SRGN, TSPO, USP12

Column: 41375_2024_2473_MOESM12_ESM.pdf-6-PDLIM5; 41375_2024_2473_MOESM12_ESM.pdf-6-PDLIM5_1
Genes (53): ADM, ALDOA, ANXA1, ANXA2, ASPH, ATP13A3, BACH1, BRI3, BZW1, C19orf38, CARD16, CCL7, CD300C, CDC42EP3, CSF3R, CTSB, CXCL3, DMXL2, DSE, FCGR2A, FCGRT, GNG5, KLF10, KYNU, MARCKS, MET, METRNL, MPP1, MS4A7, MSANTD3, MTSS1, PDXK, PGAM1, PMAIP1, PNP, PTPRE, PTPRJ, PTX3, RASGEF1B, RIN2, SDC2, SERPINB9, SLC16A6, SLC25A37, SLC7A7, TMSB10, TMSB4X, TNFRSF1B, TNIP1, TREM1, TUBB6, UBE2J1, WTAP

Column: 41375_2024_2473_MOESM12_ESM.pdf-7-PPIF; 41375_2024_2473_MOESM12_ESM.pdf-7-PPIF_1
Genes (48): ACSL1, AHR, BNIP3L, CASP1, CCDC71L, CCRL2, CD300E, CDKN2B, CHMP4B, CIMAP1B, CREG1, CTNNB1, ECE1, EMILIN2, ETV3, FPR1, GCH1, GSTO1, HLA-DRB5, ID2, IL3RA, LCP1, LGALS2, LST1, MYC, MYO9B, NRGN, P4HB, PELI1, PIM3, PRDM1, PRKAG2, PSMA6, RNF145, SCPEP1, SERPINB1, SLC11A1, SLC15A3, SLC16A3, SLC43A2, SNX18, SPRY2, STX11, TJP2, TKT, TPI1, TYMP, ZFAND5

Column: 41375_2024_2473_MOESM12_ESM.pdf-8-NEDD4L; 41375_2024_2473_MOESM12_ESM.pdf-8-NEDD4L_1
Genes (50): AGTRAP, ARFGAP3, ARL8B, ARPC5, B4GALT5, CASP4, CDA, CES1, CFL1, CHST2, EIF1B, EIF4A1, EPB41L3, FNIP2, FOXO3, GADD45A, HIF1A, HLA-DPA1, HLA-DPB1, HLX, IFIT3, IL6R, IQGAP1, ITGB2, LHFPL2, LILRA5, LILRB2, LILRB4, LYN, MAP1LC3B, MAP2K3, MFSD2A, MXD1, MYL6, OASL, PIK3AP1, PILRA, SAMSN1, SDCBP, SEMA6B, SERTAD2, SIRPA, SLC25A6, SLC2A6, SLC7A5, TLR2, TLR4, TNFAIP8, TPM4, VEGFA

Column: 41375_2024_2473_MOESM12_ESM.pdf-9-PLBD1; 41375_2024_2473_MOESM12_ESM.pdf-9-PLBD1_1
Genes (51): ABHD17C, ADAMTS2, ADORA2A, AP1S2, ARRB2, ATP6V0B, C5AR1, CCL20, CD14, CNPY3, DAPK1, EHD4, ETHE1, FLNA, FLOT1, FNDC3B, FOSL2, HS3ST3B1, IRAK1, IRAK2, LIMS1, LMNA, LRRFIP2, MAP4K4, MED13L, MGAT1, MT-ND1, NFKB1, PHLDA2, PIK3R5, PITPNA, PLD3, PLSCR1, PRELID1, QKI, RHOA, RNF130, RNF19B, SEC11A, SLCO3A1, SNX8, SOCS3, ST3GAL1, TBC1D12, TIMP2, TPRA1, TPST1, TRAF1, WARS1, WDR1, ZNF385A

Column: 41375_2024_2473_MOESM12_ESM.pdf-10-LY86; 41375_2024_2473_MOESM12_ESM.pdf-10-LY86_1
Genes (51): ADA, AK4, ATP6V1B2, B3GNT5, C1orf122, CCL2, CD109, CD302, CFLAR, CHST7, COTL1, CREB5, DUSP5, ELL2, GBP2, GPRC5A, GPX4, GRAMD2B, HLA-DMA, HMGA1, HS3ST1, IFI27L2, ISG15, KLF4, KLF6, LAIR1, LILRA2, MAN2B1, MARCKSL1, MT-CO1, MT2A, NPC1, OTUD1, PICALM, PRMT2IP, RAB31, RAB32, RGS10, SLC43A3, SLC7A11, SNX9, SPAG9, TENT5A, TGIF1, TMED5, TNFAIP2, TP53INP2, UFM1, XBP1, ZMIZ1, ZNFX1

Column: 41375_2024_2473_MOESM12_ESM.pdf-11-HCK; 41375_2024_2473_MOESM12_ESM.pdf-11-HCK_1
Genes (51): AMPD3, ANPEP, AOAH, ARPC1B, ATF5, ATOX1, AZIN1, BCAT1, CAMTA2, CCR1, CRTAP, CSF3, CTSZ, CYBB, CYP1B1, EIF5, EMP3, ENO1, FCAR, FKBP1A, GNA13, GNA15, HIVEP2, IGSF6, IRF7, LCP2, LRP1, MAFG, MARCO, MDM2, MREG, MYO10, PLD1, PNPLA8, PRDM8, QSOX1, RAP1B, RAPGEF1, RILPL2, RNASET2, SGK1, SMPDL3A, STAB1, TCN2, TNF, TNFRSF21, VASP, VCAN, VOPP1, WDR33, YWHAE

Column: 41375_2024_2473_MOESM12_ESM.pdf-12-MANBA; 41375_2024_2473_MOESM12_ESM.pdf-12-MANBA_1
Genes (50): ABL2, ACTB, ALDH2, ALG2, ALOX5AP, ANKLE2, ARPC2, ARPC3, ASAH1, CAPG, CAPNS1, CD53, CD82, CSF2, CTSH, CYRIA, DLL1, EIF4E, FH, FNIP1, H3-3A, HYCC1, IL1A, LONRF1, MAPK6, MPZL1, MS4A6A, MT-ND4, MYOF, NOTCH1, NRIP3, OXSR1, P2RX4, PARP14, PARVB, PHACTR1, PPP3CC, PTGR3, PTPN12, RAB5A, RABGEF1, RAPGEF2, RUNX1, SLC6A6, SNX10, STON2, TLE1, TNFRSF10B, TPD52L2, TSC22D2

Column: 41375_2024_2473_MOESM12_ESM.pdf-13-AHNAK; 41375_2024_2473_MOESM12_ESM.pdf-13-AHNAK_1
Genes (50): AKAP13, AKIRIN2, ANO6, ATF4, BCAP31, CAST, CD151, CD58, CD93, CDKN2A, CEBPB, CITED2, CKB, CLIC1, CRIP1, DDX3X, DOT1L, EAF1, FGFR1, GNA12, GPR183, GRB2, HES4, HLA-DQA1, HNRNPC, IL10, KBTBD2, LAPTM5, LRRC25, MCRIP2, MCTP1, MICOS10, NFAT5, NFKB2, NOTCH2NLC, OAS3, OLR1, PLEKHM2, RYBP, SAMD9, SLA, SLC2A3, SLC7A1, SMIM3, STXBP2, TMEM158, TPP1, TRAPPC5, TRIM25, WDFY1

Column: 41375_2024_2473_MOESM12_ESM.pdf-14-ADAM15; 41375_2024_2473_MOESM12_ESM.pdf-14-ADAM15_1
Genes (52): ACSL3, ACTR3, ARHGAP21, ARHGEF2, B3GNT2, B4GALT1, CARD19, CDKN1A, GADD45B, GLUL, GTPBP4, HK2, IFIT2, IFITM3, IL10RA, ITGA5, KMO, LACTB, LYPD3, MACROH2A1, MAD1L1, MAML2, MFSD12, MTF1, MYD88, NCOR2, NDST2, NOCT, NR4A3, NRIP1, PABPC4, PDLIM7, PFN1, PGD, PIK3CB, PLEKHO1, PPP3CA, PTEN, PTGER2, RARA, RHEB, SCO2, SEC61B, SERF2, SLC31A2, SOX4, ST8SIA4, TGFBI, TRIP10, UBE2R2, UPP1, ZYX

Column: 41375_2024_2473_MOESM12_ESM.pdf-15-ABCA1; 41375_2024_2473_MOESM12_ESM.pdf-15-ABCA1_1
Genes (53): ADGRE2, ANAPC15, ANTXR2, AP2S1, ARHGAP31, ATP6V1H, BAALC, BLVRB, BRK1, BTG1, C11orf96, CAMKK2, CDC37, CLEC4E, ERO1A, ETV6, FMNL1, FOSL1, GBP1, GPR84, HCST, HMGA2, IFI6, IL4I1, IRF2BP2, KDM6B, LGALS9, LPXN, MAP1LC3A, MAPKAPK2, MID1IP1, NANS, POLR1F, PTGER4, RAC1, RB1CC1, REL, RIPK2, RTL8C, SDF2L1, SLC39A8, SPAG7, SPSB1, SRC, STK40, TAGAP, TAGLN2, TFDP1, TLNRD1, TMEM219, ZBTB43, ZC3H12A, ZCCHC2

Column: 41375_2024_2473_MOESM12_ESM.pdf-16-DBI; 41375_2024_2473_MOESM12_ESM.pdf-16-DBI_1
Genes (46): ARF5, ARHGDIA, BTG3, CANX, CD55, CHIC2, DUSP4, ERCC1, ERP29, ERVK3-1, GLRX, GLS, GSTP1, H1-0, IRAK3, ITPRID2, KDM5B, LDHA, LGALS8, LRRC8C, LRRFIP1, MAFF, MCUB, MRPS24, MSN, NBDY, NFATC1, NR3C1, PLIN2, PSMG3, PTTG1IP, RBM23, RBM3, RELT, RFX2, RSAD2, SLC12A7, SQLE, SRA1, SSR3, STK10, TNFSF14, TNFSF8, VTI1B, YBX1, ZNF655

Column: 41375_2024_2473_MOESM13_ESM.pdf-0-CD44; 41375_2024_2473_MOESM13_ESM.pdf-0-CD44_1
Genes (45): ACBD6, CPNE3, DNAJB6, DYRK2, EIF3I, ETS1, FAU, H2AC6, H3-3A, HM13, ISG20, JPT1, KLF2, LGALS9, LUC7L3, MCM7, MYCBP2, NDUFA1, NKTR, NME1, PARP1, PSMA1, PTPN11, RNF130, RPL11, RPL38, RPS15A, RPS25, RPS26, RPS27A, SLC35D2, SNTB2, SOX4, STMN1, SYNGR2, TALDO1, THEMIS, TIMM13, TNFAIP3, TOMM7, TXNIP, UBA52, XRCC5, ZMAT2, ZNHIT1

Column: 41375_2024_2473_MOESM13_ESM.pdf-1-MRPL28; 41375_2024_2473_MOESM13_ESM.pdf-1-MRPL28_1
Genes (50): ATP5F1C, BLVRA, BZW2, CDCA7L, CDK6, CENPK, CFLAR, DDX42, EIF4EBP1, GBP4, HLA-DQB1, HLA-DRA, HSP90AA1, HSPB1, HSPH1, LAPTM4A, METTL17, MLF2, MPST, MYDGF, NDUFB8, NFE2, NUDT1, OAZ1, OSGEP, PPP1R14B, PSENEN, PSMD1, RASSF1, RETREG2, SH3BGRL, SHOC2, SLC7A5, SMC1A, SMC4, SNX2, SNX6, SPTLC1, SRSF3, SRSF9, STAT1, SUGT1, SUMF2, TFDP1, TFDP2, TMEM183A, TNRC6B, TUBA1C, UBE2S, UROS

Column: 41375_2024_2473_MOESM13_ESM.pdf-2-U2AF2; 41375_2024_2473_MOESM13_ESM.pdf-2-U2AF2_1
Genes (51): ABI1, ACAA2, AHSA1, AKR1C3, ATP5MK, ATP6V1F, BCAP31, BSG, CAP1, CARD8, CDK4, COMMD3, DOCK8, DYNLL1, EIF1AX, FOXP1, GSTP1, GTF3C6, HAGH, HNRNPF, HNRNPH1, HNRNPUL1, IARS1, IFITM3, IVNS1ABP, MAP1LC3B, MOB2, MRPL2, MRPL51, MRPS34, NDUFB3, NUDT21, PARVG, PDCD2, PECAM1, PIH1D1, PSMD6, RAB11A, REPS1, RIOK1, RNF10, RPL35, SH3KBP1, SLU7, SS18L2, TAPBP, TM7SF3, TMOD3, TXN, UXT, VHL

Column: 41375_2024_2473_MOESM13_ESM.pdf-3-CENPF; 41375_2024_2473_MOESM13_ESM.pdf-3-CENPF_1
Genes (9): ATP5ME, ATXN10, BLVRB, ITSN2, MALSU1, MICOS10, SENP6, TAF6, VDAC2

Column: 41375_2024_2473_MOESM14_ESM.pdf-0-CD44; 41375_2024_2473_MOESM14_ESM.pdf-0-CD44_1
Genes (48): ADA2, AHNAK, AIF1, ARRDC1, BAHD1, C3AR1, CD14, CD300LF, CD36, CD63, CFD, CFP, CLEC12A, CPVL, CSF1R, CSF3R, CSTA, FCN1, GABARAP, GCLM, HRH2, ITGA5, JAML, KCTD2, LGALS2, LILRB1, LRP1, LYZ, MNDA, MS4A6A, NINJ1, NR4A1, RNF130, RTN3, RXRA, S100A10, S100A8, S100A9, SERPINA1, SLC31A2, SRGN, SUSD6, TGFBI, TIMP1, TMEM176B, TNFSF10, TYROBP, VCAN

Column: 41375_2024_2473_MOESM14_ESM.pdf-1-NFIL3; 41375_2024_2473_MOESM14_ESM.pdf-1-NFIL3_1
Genes (50): ADGRE5, BAG1, CAMK2G, CD4, CDKN1C, CEBPD, CHCHD1, CORO1C, COX8A, CST3, CTSH, DUSP6, ELF1, FCER1G, FCGRT, GBP1, GLIPR2, GPBAR1, IGSF6, KIF3B, KLF10, KPNA1, LDHA, LGALS3, LILRB4, MVP, NBR1, NCF2, NCOA6, NPEPL1, PIGT, PLBD1, PLCB2, PPP1R15A, PSAP, PSMB4, PYCARD, RNF213, S100A11, S100A4, S100A6, SEC11A, SH2B3, SH3BGRL3, SLC7A7, TMEM176A, TNFAIP2, TNFAIP3, TNFSF13B, VSIR

Column: 41375_2024_2473_MOESM14_ESM.pdf-2-CD151; 41375_2024_2473_MOESM14_ESM.pdf-2-CD151_1
Genes (50): AATF, ANXA1, ASAH1, BRI3, CASP1, CD300E, CD93, CEBPB, CLEC2B, CLEC4A, CLIC4, COTL1, CRYZL1, CTSC, EMC10, FBP1, FBXL5, FGL2, FTH1, GIMAP2, GLE1, HCST, HDAC8, IFITM3, ITGB2, ITM2B, LCP2, LILRA2, LST1, MAIP1, MAP3K5, MRPL38, MS4A4A, MS4A7, MYD88, NUDT16, POM121C, RAB5IF, RAC1, RAP1B, SLAIN2, SLC39A13, SMCO4, SQSTM1, TBXAS1, TCIRG1, TMED4, TSC22D4, UBE2D1, ZFP36L2

Column: 41375_2024_2473_MOESM14_ESM.pdf-3-ARHGEF1; 41375_2024_2473_MOESM14_ESM.pdf-3-ARHGEF1_1
Genes (51): AFF3, ARAP1, ATG3, CARD16, CD37, CD79A, CD79B, CLEC7A, CYB561A3, DENND5A, DENND6A, DRG2, EEF1A1, EMP3, FCRLA, FYB1, IFIT5, IMMT, LGALS1, LILRB2, LUZP1, MEGF9, METTL5, MS4A1, N4BP1, NIBAN3, NUCLEOLIN, OS9, PLEC, PTMA, PTPRE, RARA, RGL2, RPL10, RPL6, RPS5, RPS6, SDCBP, SEPTIN7, SNRPB, SPIB, STIMATE, TATDN1, TCL1A, UBA1, USP36, VAMP7, VPREB3, WDR33, YIPF3, ZYX

Column: 41375_2024_2473_MOESM14_ESM.pdf-4-EEF1G; 41375_2024_2473_MOESM14_ESM.pdf-4-EEF1G_1
Genes (32): ATIC, BACH2, BLK, BRD7, BTG1, CBX3, CCT2, CD24, CORO1A, GNAS, HLA-DRA, HMCES, LTB, NCF1, P2RX5, PABPN1, PLD4, RALGPS2, RPL18, RPL18A, RPL22, RPL23A, RPL27A, RPL5, RPL7A, RPS18, RPS8, RPSA, SENP6, SLC25A5, STK24, TMUB1

Column: 41375_2024_2473_MOESM15_ESM.pdf-0-CD44; 41375_2024_2473_MOESM15_ESM.pdf-0-CD44_1
Genes (47): ARID5A, B2M, BTG1, CD48, CD52, EEF1A1, EIF1, EIF4A2, HLA-A, HLA-B, ITK, MAP3K1, NOP53, RPL11, RPL17, RPL18, RPL19, RPL21, RPL22, RPL24, RPL27, RPL27A, RPL28, RPL29, RPL30, RPL32, RPL34, RPL35A, RPL36, RPL37, RPL37A, RPL41, RPLP1, RPS14, RPS15A, RPS23, RPS27, RPS27A, RPS28, RPS6, SOCS3, TCF7, TMSB10, TPT1, ZFP36, ZNF675, ZYX

Column: 41375_2024_2473_MOESM15_ESM.pdf-1-RPL26; 41375_2024_2473_MOESM15_ESM.pdf-1-RPL26_1
Genes (49): ALAS2, BCL2L1, C12orf57, CAT, FAU, FBRSL1, FBXW4, FNBP1, GHITM, H3-3B, H4C3, HBA1, HLA-C, IER2, ITGB2, KLRC4, LEPROTL1, LTB, MT-CO1, NACA, NELL2, PA2G4, PABPC1, PNISR, PSMD4, RPL12, RPL14, RPL18A, RPL23, RPL31, RPL7A, RPLP2, RPS13, RPS15, RPS16, RPS25, RPS3A, RPS4X, RRAS, SELPLG, SLC25A39, SPOCK2, TMSB4X, UBB, UBC, VCPKMT, VPS13D, ZDHHC5, ZFP36L2

Column: 41375_2024_2473_MOESM15_ESM.pdf-2-AHSP; 41375_2024_2473_MOESM15_ESM.pdf-2-AHSP_1
Genes (51): AMD1, AP2M1, BLVRB, BRK1, CA1, CA2, CAPZA2, DCAF12, DPM2, EIF1AY, EPB42, FECH, GFUS, GLRX5, GMPS, GSPT1, GSTO1, GYPC, HAGH, HBA2, HBD, HBM, HMBS, KLF1, LGALS3, MAD2L2, MCM5, MIMS2, MKRN1, MPC2, MPP1, MTCH2, MXI1, NCOA4, PCNA, PDZK1IP1, PYURF, RAD23A, SELENBP1, SLC25A37, SLC4A1, SMC2, SMC4, SNCA, SPTA1, STRADB, TFDP1, TIMM8B, TPGS2, TUBA1B, TUBB2A

Column: 41375_2024_2473_MOESM15_ESM.pdf-3-UROD; 41375_2024_2473_MOESM15_ESM.pdf-3-UROD_1
Genes (51): AK2, ANP32B, ATP5IF1, BIRC5, CCDC124, CD47, CENPF, COX7B, DEK, DNMT1, ENY2, FRYL, GATA1, GUK1, GYPB, H1-0, H2AX, H3C2, HEMGN, INTS11, JAZF1, MIEN1, MKI67, NDUFB3, NFIX, NME1, NUSAP1, PMAIP1, POLR2G, POP7, PPIH, PRDX2, PRPF40A, RBMX, RBX1, RRM1, RRM2, SMAP2, SQSTM1, SUCLG1, SUGT1, TMEM14C, TMEM167A, TUBG1, TYMS, UBE2G1, UBE2T, UFD1, WNK1, ZNF326, ZWINT

Column: 41375_2024_2473_MOESM15_ESM.pdf-4-HMGB3; 41375_2024_2473_MOESM15_ESM.pdf-4-HMGB3_1
Genes (50): ACAT1, ATAD2, ATP5MJ, BLVRA, BSG, CANX, CAPRIN1, CBX3, CBX5, CCS, CDT1, CENPU, CKAP2, CKS2, CMAS, COX6C, CYB5R3, CYC1, CZIB, FEN1, GADD45A, GLUL, HAUS4, HBB, MAN2A1, MAPRE1, MCM6, MINPP1, MRPL51, MYBL2, NAXE, NDUFAF3, NSL1, PCM1, PGAM1, PNP, PSMD13, PSME4, RAB10, SLC2A1, SRRT, ST6GALNAC4, TK1, TMEM106C, TOP2A, TXNL1, VPS35, WBP2, YBX3, YWHAH
